Gene lists read by software from the paper's tables and supplementary files (Rummagene). Names were converted to human gene symbols, whatever the organism studied; row order is not kept.

Genes (5): GAPDH, HK2, PKM, SIK2, TRIM28
Column: mmr-24-05-12460.nxml--Gene
Caption: were assessed using the 2−ΔΔCq method (23). The primer sequences used are listed in **Table I**  Primer sequences used for reverse transcription-quantitative PCR analysisSIK2Glut1HK2PKM2TRIM28GAPDH

Paper: PMC8485122
